Source: Rummagene, which extracts columns of genes from supplementary tables. Genes are given as human symbols even where the study used another organism, and not in the table's order.

Genes (6): CHGA, DDC, PHOX2B, B2M, TH, DCX
Column: Table_1.docx-0-Gene
Caption: as the housekeeping gene, beta-2-microglobulin (B2M). Predesigned and preoptimized probes and primer sets ( **Supplementary Table S1**)  Click here for additional data file

Paper: PMC8162211
